Source: Rummagene, which extracts columns of genes from supplementary tables. Genes are given as human symbols even where the study used another organism, and not in the table's order.

Genes (22): NT5E, CD8A, CD4, CD33, CD19, ITGA2B, DLL4, CD5, PECAM1, NGFR, CD7, MME, CD101, CD24, THY1, KIT, CD14, CR1, NCAM1, PTPRC, ITGB3, CD34
Column: 41592_2024_2172_MOESM1_ESM.pdf-0-Marker

Genes (1021): TXNL4A, DDX1, COA6, DAZAP1, PUM3, CYTH4, LAGE3, TOMM40, CKS1B, HMGB2, FDFT1, RNF220, NOP58, UQCRH, INPP5D, ISYNA1, TIMM9, EIF3J, SNU13, TMA7, MIF, CLNS1A, COX7C, RAMP1, EIF3D, AKR7A2, NR4A2, RPS4Y1, ATP10A, NSA2, HMGN3, HMGB3, TTF2, MCM5, MRPL36, CAD, PPP1R14B, CCDC6, GTPBP4, NOLC1, IFI16, HNRNPAB, EIF1AY, ACY3, TYMS, RBM17, HPRT1, LYL1, RAP1GAP2, NUDT5, ATP5MJ, RPL6, DHFR, WDR12, SLC25A6, LSM4, SLC25A3, EZH2, BCL11A, PGLS, ADSS2, HEATR1, CAPRIN1, TCEA1, EEF1A1, BRI3BP, RFC2, RACK1, SF3A3, RPS5, AK2, ARHGAP22, RPL37A, GADD45GIP1, NAXE, MRPL11, NME1, MPST, VDAC3, TAGLN2, WDR43, CCDC125, MTF2, RBBP7, CFAP68, RPL37, TMEM258, GTF3A, ATP5MC2, RPL35, FKBP3, DNPH1, SCARB1, DDX46, EEF1B2, TEX30, HOXB9, RPS21, NOL11, SRP9, RPS6, CCDC88A, CLDN10, TFAM, SRSF6, DUT, S100A4, CD52, DCAF13, ARHGDIB, COMT, CENPP, PARP1, NOL8, SFXN4, ILF2, MRPL16, ITGB3BP, RFC4, TAOK3, ZWINT, CCDC85B, RAB8A, PDE7A, NDUFAF8, RSL24D1, EBNA1BP2, SUSD3, PPIP5K2, ZMYM3, SUZ12, ANAPC5, RPL12, NDUFS5, UNG, PFDN6, PSME2, FBL, RPS10, FKBP4, NDUFA2, ELAVL1, CENPK, GMPS, NUDCD2, DNAJC8, PTPN7, POLR2I, METTL26, SNRNP70, EIF5B, BIRC5, UQCR10, LEPROTL1, TOMM22, RCSD1, NPM1, RPL34, COXFA4, EIF3L, GINS2, RPS23, CLEC11A, HSPD1, MRPL51, RPL10, RPS16, LYAR, H2AC20, OXA1L, CCM2, UCK2, RPS13, PSMG1, MGST2, ZNF367, MRPL3, SSRP1, TNRC18, EIF3I, HNRNPA3, RPS17, SUMO2, ATP5MG, WDR18, MCM6, HELLS, ALYREF, RNF138, AHCY, SINHCAF, NUCB2, LAMTOR1, RPS2, RPL13, MYB, TIMM8A, PPM1G, HNRNPA2B1, TESC, E2F5, MTHFD1, FNBP1, TMEM97, H1-3, NMI, CCT7, FARSA, THOC7, MDH2, MRPS34, HNRNPC, DNAJC19, WAS, ERMP1, DKC1, CENPV, SLC25A5, PFDN4, CEBPZ, GUCY1A1, RPL18, NOP16, RPL7L1, PRPF8, MRPL32, MRPS27, RPL8, EGFL7, POLR1D, SNRPD1, RBBP4, PARK7, WWOX, FPGS, PDCD2, ST13, ERH, HAUS1, RPS24, IARS1, ABCE1, ATP5PF, GTF3C6, HSPH1, PHF20, SNRPD3, EIF3F, HNRNPH3, SRSF10, CCNB1IP1, PRKACB, HSPA9, CEP57, NIFK, ELP5, STMN1, RPS8, TRAF3IP3, PHB2, CBX3, DEPDC1B, MCTP2, BOLA3, PNISR, FAM162A, RPS26, NCAPD3, STIP1, KPNB1, DNMT1, ATP5F1B, SRSF3, BAZ1A, NASP, ANP32E, NAE1, RANBP2, CCT6A, ZNF521, RPL23, NAT10, ITM2A, YBX3, NDUFS3, SNRPA, SSBP1, SMAD2, LDHB, ACAP1, GPX1, MRPL12, H4C3, CEP83, CENPM, NAA15, SMIM24, H3C2, TACC3, SMARCC1, COX4I1, MRPS12, RPS27, CHAF1A, UFC1, RCC2, FLT3, TPRKB, HNRNPR, RUVBL1, RFC1, PFDN2, RPL17, ITGA4, PMAIP1, PDCD11, KLHL23, SEPHS2, SLIRP, HSPA4, TM7SF2, TPI1, MATK, NCKAP1L, CENPF, SMC3, RBM28, GCHFR, EEF1E1, ANP32B, AURKAIP1, ESF1, THOC3, SATB1, CCT2, RPL41, GMNN, KPNA2, PABPC1, IGF2BP1, QARS1, PLAC8, NTN1, SRSF9, FAM216A, USP1, SAMD3, MED28, BANF1, ORC6, PRSS57, CBFA2T3, RPL35A, H3-3A, FDPS, RPS15A, ABCC1, RPL11, MAPKAPK3, H2AZ1, SNRPF, ATP5F1D, HSP90AB1, UBE2S, EIF3H, MZT2B, HOPX, BRCA1, RPS6KA3, IKZF1, CLSPN, SNX10, HDGF, YWHAE, RPS9, RPS18, SET, NAA38, RPS12, SLX9, SRM, LSM2, DOCK5, MCM4, NKG7, KCNQ5, LSM7, CYTL1, NCAPD2, HMGN5, PHACTR1, RPL29, RPL36A, SRSF7, IPO7, CD47, HNRNPU, RPLP2, WDFY4, ZC3H15, ADGRG1, MGST1, MT-ND6, COX6B1, FABP5, GMDS, PPA1, MAD2L1, RNPS1, LRPPRC, WDHD1, NME4, GRSF1, PAICS, ZNF730, ZNF121, CSE1L, CKS2, S100Z, RPLP1, SNRPG, RPS28, UBB, HHEX, ATP5IF1, TPR, C1QBP, MCM7, BCAT1, COX7B, COX7A2, SSBP4, TBCA, RCC1, PPIH, H2AC11, ENY2, HSP90AA1, PSME1, DCUN1D5, TRIM28, UBE2M, COX5A, POLR2H, MRPL18, PARPBP, MCM2, RPL7A, SNRPD2, C1QTNF4, RPL13A, FUT8, HTR1F, PRPF38B, HADH, BDH1, ECI2, SP110, ME2, RBIS, PHB1, RGS10, CACYBP, XYLT1, MRPS16, EEF1D, MRPL15, LRP8, ATAD5, NUP210, EBPL, NDUFV1, DTL, APRT, COL24A1, VDAC1, SLC27A5, VRK1, RPS4X, LDHA, ATP5PO, H1-5, PDE4B, SNRPC, DDX18, CCDC18, GLRX5, HSH2D, CNTRL, CDK6, PRAM1, MYO18A, CNOT7, CDCA7, NUP205, SSBP3, BID, RPS11, NOP56, FMNL1, TCOF1, HNRNPF, HSPE1, GNPTAB, ZBTB16, MRPS21, CDCA7L, PTK2B, TAF1D, LSM5, MRTO4, PPP1CC, MRPS26, POLD2, PRIM1, IMMP2L, SLC38A1, PLCH1, SPINK2, PCBP1, NDUFB1, HIVEP3, TMEM65, PTMA, MRPL13, RTRAF, RPLP0, GNL3, NDUFB4, MRPL1, MFNG, UBA52, UTP18, YBX1, POLE, TXNRD1, XBP1, CHRM3, SPNS2, CENPW, MRPL21, RPL27A, PNPT1, SF3B6, RPL14, COA1, YWHAQ, HMGA1, PKM, PPIA, ACAT2, COX6C, EIF3G, LYRM4, KATNB1, NUDCD1, MSH2, SNRPE, MSH6, PSMG2, UQCRC1, DCTPP1, NDUFA12, CHCHD1, CDT1, GRHPR, DTNB, OCIAD2, PDCD5, MRPL45, CD44, ARHGAP25, DNMT3B, POLR2L, KIF20B, FANCI, HDAC1, EIF2S2, SNRPB, PHF19, TOMM20, SNORC, CDK4, RPL26, TOMM5, HSPA8, ADGRG5, RPL15, FH, MZT2A, MCM3, PDLIM1, RPS29, KDM1A, GALK1, ZNF22, STRBP, VAV1, NUCKS1, TIMM10, TXN, XRCC5, LYPLA1, PPAT, NMRAL1, EIF3A, CXXC5, RPL23A, UCHL5, TUBA1B, RFC3, PDHA1, NUP107, VMA21, UQCC2, OLA1, PSMG4, FANCD2, RRP1B, RPA3, LSM6, CCNG1, GSTK1, HACD1, LY6E, SCCPDH, TMPO, HNRNPUL1, COCH, ADAM28, SRSF2, RPL21, STOML2, RPL32, DDX10, RRM1, NUCLEOLIN, TIMCC, PAWR, TUFM, YDJC, PSMC5, LMNB1, RNASEH2B, SNRPA1, PSMB2, MEF2C, ADK, ABCB7, ARL6IP4, PA2G4, MDH1, STK26, SEM1, RUVBL2, RPS27A, CENPH, POLE2, CCNB1, EXOSC8, ETV6, TFDP2, EMID1, NDUFB3, UBE2I, LAPTM4B, MACROH2A1, EIF3E, DIPK1B, RPS14, HNRNPD, MYBL2, NUDT8, ZMIZ1, NDUFS6, CASP8, CELF2, CHCHD7, MLLT3, VAMP8, POLE3, EWSR1, DOCK2, EIF4B, PCNA, PSIP1, RPS20, JPT1, PRKCQ, ATP8B4, RPL18A, XPO1, GPN3, RALBP1, RPS3, CTSW, IDH2, ATP5MF, G3BP1, TKT, GAMT, DEK, CCT8, JCHAIN, EIF5A, HMGB1, RPL9, GMFG, CPT1A, RPL22L1, TIMM13, MCM10, ATP5F1C, SS18L2, EIF3K, PRKDC, TTC39C, UXT, LTA4H, ANGPT1, TAL1, RANBP1, ENO1, AK4, SERBP1, ATF7IP2, PIN1, EIF3B, BAALC, RPL7, NDUFAB1, RPS7, DTYMK, ARMH1, ATIC, ST8SIA6, UHRF1, PSMA5, EVL, CBX5, NDUFB6, CTPS1, XRCC6, HMGN1, SFPQ, NR6A1, SAP18, RPSA2, RPL39, QPRT, TAF4B, CD3D, PSMA1, NDUFAF2, EIF2S3, RPL3, PTTG1, PNN, LCP1, DNAH14, ILF3, CENPU, KIF15, MAPRE2, UBL5, NRIP1, ZNF480, EMC6, CMSS1, CHEK1, DDX21, IQGAP2, BZW2, IGFBP2, SRP72, UBAP2, TOP2A, MYC, SMC4, PRDX2, PHTF1, TOMM7, POLR2F, CORO1A, SIVA1, EPB41, ARHGAP9, HNRNPA0, SOX4, PMS1, KIF2A, MLC1, COA4, LSM3, NPM3, SPINT2, PSMB8, RIF1, SMIM26, RPL38, IGLL1, BCL2, TRMT10C, SSB, NDC1, ZFP36L2, PHF6, DBF4, TMEM14C, EPRS1, NDUFS7, MPLKIP, PYCARD, RPL22, ATP5MC3, DARS1, SPATC1L, CSK, AGPAT5, NUDC, RPS15, PARVB, MRPL37, ECHDC2, GCSH, TMEM256, HNRNPM, PCBP2, ATP5MC1, DUSP2, TOX, SMC2, PGAM1, AKR1B1, LARS1, SNRNP40, NOL7, PGK1, PTGES3, LIN28B, MRPL57, SRSF5, GGCT, RPL31, GPATCH4, ZRANB2, MIX23, GAPDH, HDAC2, COMMD7, ANP32A, YWHAG, CD7, TRAP1, TARBP1, TRAPPC6A, PCLAF, BRD7, NAP1L1, TUBB, PRPF40A, KHDRBS1, RUNX3, VDAC2, DDX24, HINT1, RAB27B, SMARCA4, ATP5F1A, MAGOH, CARD19, IPO5, ACADM, UBE2T, PRDX1, NONO, RPL4, NDUFA3, PSMA3, RPL10A, CD34, MIS18A, ATP5PB, DSCC1, IMP3, KARS1, LUC7L3, JAML, SASH3, IRAG2, DCK, MRPS25, LTB, HNRNPDL, NOP14, EEF2, PKN1, DNAJC2, METTL5, SERP1, RFTN1, MEIS1, RPL36AL, SMC1A, GSPT1, HMGN2, HNRNPK, SDHAF3, IL27RA, ENOSF1, SNRPB2, SPTLC2, PPP1R16B, CHD4, UQCRB, APEX1, BTF3, ELF1, MRPS15, AIF1, TIMM50, SLBP, ELMO1, TCP1, PUS7, EXOSC7, FAU, ETFA, AHSA1, YEATS4, RPS19, CYCS, TAF15, TM7SF3, PSMA4, CHD1L, CCDC88C, RPL5, IMPDH2, SPN, RPL27, R3HDM1, U2SURP, TMA16, RSL1D1, MIS18BP1, RNF125, SEPTIN6, SRRM1, EXOSC5, GART, ABRACL, RPL24, STARD7, GSTP1, UQCRC2, ADA, METAP2, CALCRL, RUNX1, RAN, MAZ, CCT3, CCT5, RPL19, RPL36, CCT4, NDUFB8, CCDC138, CSNK2A1, BRIX1, NACA, TPX2, CENPC, RPL30, NHP2, EIF3M, RBMX, RPL28, HADHA, SOD1, NIT2, RPS3A, ODC1, EIF1AX, PRMT1, NOP53, KHSRP, FASTKD1, HNRNPA1, MBNL1, AFF1, NUDT1, GNAS, PEBP1, BLM, DDX39A, TMEM156, MKI67, TMEM14B, RPS25, HNRNPH1, MACROD1, ATAD2, MYCN, CYC1, MATR3, DDX50, FARSB, RPSA, CD164, UQCRFS1, SUPT16H, GHITM, TOPBP1, POLR2E, TCERG1, MRPL4, LIG1, NOB1, USP10
Column: 41592_2024_2172_MOESM3_ESM.xlsx-HSC_MPP-genes

Genes (1023): TMEM184C, R3HDM1, GAB3, LSM5, H1-2, JAK2, HOMER1, RPS11, MEIS1, TPM2, TNFSF9, CNTRL, DHFR, TCP1, COX7A2, CTSS, PCNA, PGAM1, GSTP1, MCL1, SMC3, SRGAP2, HDAC9, RPL7A, NCOA3, PIK3CD, ATP5F1E, SERBP1, ABR, RPS6KA3, SF3B1, MT-ND5, BRCA1, IFI16, MEF2A, ZNF652, CLEC7A, JMJD1C, TMEM236, SSH2, RERE, DTNA, ZFP36, JCHAIN, S100A4, RPL22L1, PMAIP1, RPL14, RPS3A, LY86, PARVB, GDI2, RTN1, PAICS, MT-ND3, RPL36AL, ACY3, SASH3, CHCHD7, PRKDC, UBE2D2, HMGB1, MTMR14, EIF3F, WDR33, MCUB, UQCRC1, SMC2, GNG7, STMN1, NDUFB3, ZC3HAV1, KHDRBS2, COX4I1, RGS1, CFL1, ACACA, SEC23B, RGS10, MRPL41, ATP5MJ, RBL1, MOB1B, ARF3, DPP4, RPL10A, LSP1, MEF2D, FOXK2, HNRNPF, RPL18A, RPL23, RFC2, EIF5B, RPS6KA4, SUB1, CX3CR1, ADGRG5, OAZ1, OSBPL8, RPL23A, EZR, RPL13, FMNL1, TLN1, STK4, DDX5, SNRPD1, SNRNP70, SMARCC1, MAPKAPK3, TAB2, HNRNPL, MDFIC, DPYSL2, SRSF2, BCL11A, ATRX, KHDRBS1, TCOF1, SRSF3, SUMO3, METAP2, S100PBP, ST6GAL1, SERTAD2, RNF130, RUFY3, FKBP15, NONO, ZNF644, RPS8, UCP2, RBM47, ACAP2, TRA2B, CD53, STX7, DOCK10, MRPL16, AKNA, CIITA, COX7B, NDUFB4, HSP90AB1, RPL21, MAP2K1, RPL37, NOP53, PDS5A, DDX46, MCF2L2, ATP8B4, PSIP1, REL, MT-ND1, MYO1F, EIF3J, HMGN2, EIF3L, LPAR6, BRD4, MKI67, MSH2, IMMT, MZT2B, SMC1A, MRPL11, RYBP, SCARB1, RPL35A, IRF2BP2, OPRM1, JUND, ZMIZ1, HSPE1, EDEM1, ARHGDIB, DAPP1, FANCI, PCBP2, CDCA7, FDPS, CASP8, TAOK3, TESC, FOXN3, SMYD3, PPA1, DENND4A, RIF1, MDM4, COX14, BTG2, ITPR1, EIF3B, IPO5, ABCE1, RPL15, CENPC, SUZ12, IL7R, CCT2, FAF1, FANCA, IPO7, RCC1, FOS, EGR3, NAA25, OGFRL1, CSK, NUFIP2, CLEC2D, IGF2BP1, PTPN22, PCLAF, PKM, BARD1, JPT1, RPS15A, BAZ1B, STRBP, GLUD1, CYC1, ADK, RPS27, CSF2RA, PIK3AP1, SFPQ, ITGA4, KPNB1, PA2G4, RAP1A, RPL4, WDFY4, VAMP8, MTHFD1, TMEM156, RPL36, VPS29, UVRAG, ASMTL, PPP1CB, YBX1, B4GALT1, HNRNPA1, HNRNPK, RAPGEF1, BID, ANP32B, TMEM123, DDX50, YEATS4, EWSR1, DHTKD1, MOB3B, MCM4, EEF2, ITGB7, H2AZ1, RAD23A, LPXN, GPX1, EIF2S3, RPS17, RILPL2, RPL26, RNASE6, RACK1, USP1, VAV1, KDM3A, SPI1, PIP4K2A, CACNB4, MATK, ACADM, SRSF10, CCDC50, HADHA, MIOS, TLR1, CORO1A, HSPA4, FKBP3, ICAM1, HSP90AA1, RSL1D1, RPS13, AIF1, NUDT8, KDM2A, SNX9, HPRT1, SON, MDH2, RANBP2, COL24A1, SETBP1, ATP5F1A, U2SURP, CTSW, SFT2D2, SEPHS2, PREX1, AHCY, CDT1, GSN, RFC1, ACAT2, CYSLTR1, UHRF1, TCTN3, COTL1, HSPA8, DDX27, PGP, EPB41, GNAI2, CENPK, COPS3, STK10, CCT8, CBX5, LYN, BPTF, DDX21, RAB31, EIF3A, NOP58, ATP5MG, CEBPZ, RPS27A, HECTD1, CYBB, YWHAE, FCHSD2, LRBA, CYTIP, RANBP1, CENPH, RNASET2, WDFY2, ABI3, YWHAG, CCT3, RPL12, RPS29, PAK2, LDHB, PPIG, TNF, GAPDH, SEMA4D, CCT5, RPL38, NUDT1, RPL19, COX17, SNU13, SPINT2, HMGN1, KCNMB4, DUT, MAP3K8, XRCC5, LMNB1, SYAP1, AKIRIN1, PPP1CA, NAA50, SAMHD1, RAP1GAP2, PHACTR1, NR4A1, NAP1L1, UPF2, HIVEP1, TBC1D22A, ELF1, SLC25A3, HERPUD1, SLBP, PRKCA, ACTB, COX6C, TEX30, HDAC1, CCDC69, CDC42SE2, STIM2, USP10, HNRNPH1, TUBGCP2, MCM3, WAS, CCDC88A, ME2, RPL27, LIMD1, RPL36A, FLT3, PYCARD, CCT7, LDHA, GAMT, ZNF609, SP110, TAGLN2, TXNL4A, SNRPA1, CDC37, RPL18, ELMO1, PARVG, SS18L2, SNRPG, NUCKS1, ZNF217, CSNK1G2, MIDEAS, SLC9A7, RPS2, RPS23, LAP3, NDUFA2, ARF6, LRPPRC, SWAP70, VWA8, RPS21, ACTR3, CYTH4, EIF3K, PNN, SCAF11, PHF19, FNBP1, SNRPB, CCT6A, KDM2B, SLC25A33, PHB2, AFG2A, UQCRH, MCMBP, MYH9, ADAM28, TMEM14B, GPR183, RC3H1, SLC23A2, TIMCC, PFDN6, CLNK, USP32, ARL4C, TXN2, NPM1, GNAS, RPS26, PTPN1, PRPF8, UBTF, EEF1B2, COX8A, NUCLEOLIN, TRAK1, PHF20, LIMD2, SET, C1GALT1, NCKAP1L, EEF1A1, EML4, RPS14, CACYBP, ADGRE5, RPS19, MCCC1, EVL, MPZL3, RPL7, STX8, SP100, ASGR2, SLC25A6, RASSF2, RPL27A, TMEM131L, CENPM, N4BP2, IMPDH2, C12orf75, PCM1, SNX8, MAML3, RABEP1, C1QBP, TRAPPC9, TMEM14C, PFN1, MT-ND4, NDUFS6, CELF2, CNPY3, TASL, ENSA, SLFN12L, ATAD5, CSE1L, ARHGAP17, SREBF2, TFRC, RPS28, NUP210, MLC1, UBE2E2, R3HDM2, UBA52, ATF7IP2, IL6R, CALM2, TPM3, SH2B3, DOCK2, KMT2C, ERP29, SRSF7, SEM1, GSPT1, MSH6, HELLS, SLC38A1, RFTN1, RPL31, S100B, H4C3, PPP1CC, PIK3CG, DBNL, CD180, NCAPD2, TBC1D9, FGD2, H2AC20, PDE7A, ABRACL, ARHGAP30, CHAF1A, AUTS2, FUS, FBL, CYRIB, RPL41, LMNA, ATP5F1B, RPS7, HADH, LST1, PARP1, LDLRAD4, HNRNPDL, HMGB2, NUP88, UQCR10, RXFP1, PRKAR2A, RBX1, PFDN2, POLR2E, TYMS, RPS18, FAU, SCN3A, CAPZA1, IL13RA1, PPCDC, RB1, DHX9, TUFM, ATAD2B, RAN, NEK6, RPL32, ARID1A, ARL6IP5, LIN28B, FADS1, GABARAPL2, TMEM256, INPP5D, CLNS1A, FAM162A, SIK3, PTK2B, B3GNT5, ATR, SIPA1L3, POLE3, TFDP1, HLA-DRB1, UBE2K, PPP6R1, NME1, RPL3, RUNX3, PRAG1, RPLP0, PHLPP1, MCM6, LYPLA1, RPL37A, RBBP7, DDX24, HMGA1, MRPS12, BRCA2, POLR2B, MALT1, RBBP4, ANP32E, MT-CO1, STIP1, ARPC5, CNOT2, TMSB4X, TOPBP1, TFAM, TCEA1, PLP2, SCIMP, PTPN6, SNRPA, TPI1, TRIM28, ATP5PB, NUDC, HNRNPC, PNISR, GAS6, NFATC3, NKG7, BOLA3, HCK, ATP2B1, PLD4, KIAA0930, ATAD2, AFF3, ANP32A, UQCRFS1, INPP5F, ST8SIA6, AP1B1, APBB1IP, H1-5, DUSP2, MAP3K5, RPL29, PCBP1, CD86, ATP5IF1, NFX1, SSRP1, GTF3A, HNRNPA2B1, TNRC18, SRP14, GGCT, DAZAP1, SNRPE, GATAD2B, PGK1, RPL8, AFF1, DEK, CLDND1, MBP, CNOT1, IFNGR1, SNX5, RPL6, HUWE1, PKIB, POLR2L, XRCC6, PSME2, OLA1, COX7C, GPN3, ITSN2, XPO1, TMPO, USP36, NEMF, USP4, EIF4B, CCDC6, RPL35, TNFRSF1B, PRPF40A, ARPC5L, DNM1L, EIF4G1, COX5A, HNRNPU, RPS3, CSF1R, IQCB1, IQGAP2, TAF15, PSMA3, SRRM1, RPL10, EIF3E, HACD1, HNRNPR, PLEKHO1, TXNRD1, ZNF331, NFKB1, SMC4, DCK, RNF138, RPL24, CNN2, ANKRD28, RBM17, ADCY7, CENPU, GNB1, IRAG2, ZNF710, MBNL1, HSPH1, CEP43, ALYREF, HSH2D, MCM7, OPN3, SMAP2, SINHCAF, GRB2, IER2, POU2F2, MT-ND2, EBP, RPL39, RREB1, CLSPN, SUPT16H, LTB, TMA7, CAP1, RNASEH2B, STARD7, HINT1, RNF125, PRRC2C, ATP10A, ODC1, CMIP, NDUFB1, THRAP3, DNMT1, HNRNPAB, IRF8, KHSRP, RBM25, PACSIN2, DCTPP1, RPL11, PTMA, SCLT1, FPGS, PSMB1, TPR, CMSS1, ATP5ME, PPM1G, BTF3, EXOC6, MTF2, MRC1, MAP3K14, CREB1, NOPCHAP1, TUBGCP3, EVI2A, TMEM97, ATP5F1D, CD44, CHD1L, APEX1, RPL5, RAB11FIP1, RPS25, MT-ND6, SFMBT2, LCP1, WDR77, TOP1, PLA2G4A, CARD11, G3BP2, ATIC, PFKP, SMARCA5, CHD1, UBAC2, TOX, TUBB, GRSF1, MRPL57, RPL30, RPS4X, MAPRE1, CCR6, RPLP1, PPP1R16B, RBM39, ACTR2, RPL34, H1-3, MIF, CYCS, NR6A1, NOP56, ITGAL, ATP5MC2, PTPRC, ATP5MC3, HMGN3, PDE4A, RPS24, ARPC1B, TTF2, SYK, PRAM1, CD83, GTF2F2, PTGES3, NLRP3, MED13L, RCC2, RPS12, TCERG1, ENO1, RASGEF1B, GNPTAB, NDUFS8, IDH2, MRPS34, CCT4, ANKRD44, POLR2A, LPAR3, FRYL, RUBCN, TRIM22, VDAC1, RPS15, TPX2, CD36, NTN1, SUSD3, EIF4H, SPECC1, MIS18BP1, UBL5, HSPD1, PPIA, EIF3M, RPS6, SRSF9, PEBP1, RPL22, RAB11A, SNRNP25, DDX3X, NASP, BRI3BP, SNX10, BIN3, SEPTIN6, MCM5, PIK3R5, NCAPD3, PDCD5, CKS1B, EIF2AK4, IPCEF1, ASH1L, LSM4, S100Z, THOC7, CDYL, RAMP1, BAZ1A, CDK6, PAK1, MEF2C, APRT, TLR10, LARP4B, SLIRP, MGST2, CTDSPL2, PABPC1, NDUFA13, PRMT9, PSMA4, PLAC8, ROMO1, GMNN, CYBA, VPS35, ZFP36L2, DHRS9, GPR34, ORC6, DDX39A, RPSA, PGLS, RPL9, PAN3, MACROH2A1, CD74, NRDC, SPTLC2, OFD1, FDFT1, SNRPD2, ILF3, JAML, NUDT5, ANKRD11, DDX18, EIF3H, IKZF1, UBE2E1, PSME1, GTF2I, ZC3H18, THADA, HNRNPA3, RPL28, GLIPR1, UQCRB, HLA-DRA, EIF5A, NSD2, CBFA2T3, DDI2, SLC25A5, DOCK8, SLC39A10, HNRNPD, STK17B, DNAJC8, CTSZ, TM7SF2, ERH, RPS9, RPS20, NACA, NR4A2, ARHGAP25, SRRM2, RPA3, UST, AK2, HNRNPUL1, CEP128, PPP2R5C, PARK7, EIF3G, PTEN, ATP5PF, PRDX2, DBI, HIVEP3, SPINK2, CD300A, UTP6, RPS16, TNNI2, ATP5MC1, ZWINT, CDV3, MYL12A, SMDT1, TNFRSF13C, TTC39C, STAP1, PHB1, SNRPF, LGMN, MYCBP2, BCL6, RPS5, EEF1D, ATP5MF, MSH3, MPEG1, GAS7, DIP2B, CENPP, LSM7, RPLP2, SRSF5, VRK1, MOB3A, UBE2L3, HNRNPM, RAB8A, RPS10, CCDC18, ARPC3, RPL13A, CD52
Column: 41592_2024_2172_MOESM3_ESM.xlsx-LMPP-genes

Genes (1023): GABARAPL2, COX7C, PTGER4, PFDN2, PSME2, UTRN, EIF3G, COTL1, NR4A2, HLA-DRB1, RPL27A, CALM2, RPL4, SRP14, TMEM236, BTG2, PTAFR, PCBP2, ATP5MC3, ARHGAP9, PIK3CG, ST18, RPL15, EHD4, CFL1, RPL21, IPO7, GGT5, CPVL, TNFSF13B, OSTF1, HNRNPA2B1, THEMIS2, PRDX3, GPX4, RPS15, EIF3H, RPL24, PARP1, RPL3, GAS6, DNMT1, DTNA, SERBP1, TBCA, OGFRL1, SUCNR1, ATP5MJ, DSC2, ATP6V1F, CALM1, NDUFB5, ZNF267, RANBP2, DPYSL2, HADHA, EDEM1, STK4, YIF1B, IL1RN, ADO, RPS11, LPAR6, SELPLG, IL10RA, RPL32, LAP3, TNFRSF13C, RAPGEF1, OXA1L, EIF5A, OPN3, JUNB, EIF3M, PCLAF, RAC1, RUNX3, UBAC2, RCC2, RPS12, CERK, UQCRC1, PPP1CC, GNG5, SMDT1, S100A4, ACTR3, ZMIZ1, RBM47, IFI30, ATP6V1A, DUSP1, IFNGR2, ERP29, ARF6, PGLS, RPS26, UBE2E2, RPLP2, PPP1CB, TUBGCP2, TYROBP, APRT, MCM5, RPL29, SS18L2, DEK, PTPRO, PRKAR2A, NABP1, OSBPL11, DHRS9, SRSF3, LST1, YBX1, CD86, MBP, RPLP1, ZNF710, VDAC1, PDCD5, FCGRT, ITPR1, RPL18, JAML, P2RY6, HERPUD1, SNRPB, LMNB1, GK, FTL, SUMO3, GPAT3, SPCS1, PSMA4, RPL34, SAT1, TET2, MEF2A, FAU, ICAM1, DDX5, ATP5MK, RNF125, CD180, CCL3L1, OAZ1, GNPTAB, HRH2, RPL30, PCM1, LRRC8C, DBI, ATP5PB, DOK2, HNRNPU, SLA, SCAF11, TMEM256, LAMTOR1, RHOA, IRF5, PSME1, INPP5D, TNFRSF1B, KCTD12, COX6B1, CD44, GRB2, IL13RA1, PSMB8, NOP53, PEBP1, PPIA, TKT, PAK2, MDH2, SLC23A2, TBC1D22A, UXT, DDX21, C1QBP, ITM2B, ITGAL, PSMB3, ZNF106, EEF1D, RPS3A, PPP4C, ATF3, P2RY13, PLD4, GLIPR1, PRKAG2, MCL1, ARPC5, PDK4, STARD7, RABEP1, QPRT, CNDP2, FAM120A, UBE2L3, RGS2, LTB, KCNK13, MT-ND1, EIF2S3, GPCPD1, SLC25A6, JAK2, MAP3K1, SNRPE, COX17, EEIG2, CELF2, NDUFS6, LPIN2, C12orf75, NAIP, SNX3, HLX, SLC4A7, APBB1IP, HMGA1, CD36, RNASE6, GPX1, PRKDC, NDUFB4, RPL22L1, ATP5F1E, NAP1L1, PRKCD, PLSCR1, MEF2C, IPCEF1, VPS35, CTSB, DDX27, RIN2, SCO2, RHOG, LRRK1, CD1E, HLA-DPA1, PTGES3, DPP4, ENO1, IL1B, PTPRC, ANKEF1, DOCK8, NAA20, PSTPIP2, CYTH4, GRN, CD53, CTTNBP2, APIP, DUSP3, RAB11A, HAVCR2, CYP2S1, RPL39, RPL35, MICOS10, ZNF217, RBM3, CTSC, CORO1A, FGL2, DRAM2, RSL1D1, PSAP, AP1B1, PRAG1, REX1BD, CCDC88A, PIK3R5, RGS10, TLR1, ARHGAP30, H1-0, GNAS, RPS17, SMAP2, HIGD2A, WDR77, RNF213, RAB8A, PLEKHO1, MBNL1, PRAM1, RPS15A, GNA13, RPS25, SUSD3, SGK1, RPS3, TMEM14B, RPSA, MTHFR, RPL12, RPL28, PDE4A, NKG7, NEDD9, NDUFB8, SLC12A5, HCK, POLR2L, ATP5F1D, ANXA5, DAPP1, GPR34, LDLRAD4, OTUD1, HNRNPA1, SCARB1, CYBA, TXNRD1, CD101, SDHB, GNG7, MT-ND6, CYRIB, PLAU, CTSH, MOB3B, HLA-C, HNMT, ACTR2, LRPPRC, H1-5, MPZL2, RPL13, ATP2B1, UQCRC2, SH3BGRL3, RAB7A, TMEM70, UPK3A, MAT2A, HNRNPUL1, TCOF1, GPR183, ARHGAP17, RUBCN, ATP5PO, RPS23, HNRNPA3, CYRIA, PDCL3, RFTN1, ACADVL, SNX18, ANP32B, APAF1, RPS27, MYO1F, PRDX1, ATG3, PICALM, LRRK2, UBC, TLR6, UVRAG, ZNF385A, IMPDH2, FADS1, RELT, SPINT2, SRSF7, COX5B, HINT1, PYCARD, MOB3A, KLF4, RPL7, ANP32A, MGST2, FCER1A, ZNF366, PIP4K2A, SNX5, RPS28, UQCRH, ETV6, RPL36A, PLXDC2, CCT8, RPL8, DIP2B, RPLP0, APPL1, SYK, PIGX, PPIG, CDKN1A, GADD45B, ZFP36L2, RPS10, TMSB4X, ARF3, TMSB10, FGD2, TBC1D9, RPL5, RPL13A, RB1, HSPE1, IRF2BP2, NDUFS8, RPL38, NDUFB2, HSP90AA1, WAS, ATP5F1C, PGAM1, MRPS34, RUNX1, RPL14, PTP4A2, TXN2, MRPL33, RPL18A, NLRP3, RNF130, CISH, IGSF6, SIPA1L1, SET, NRROS, DNAJC15, CAP1, MZT2B, ALYREF, FUOM, BID, SH2B3, MRPL54, TMEM184C, MIDEAS, PTPN6, EVL, CNPY3, SH3TC1, ST6GAL1, H1-4, LMO2, SRSF9, CD80, RPL23A, AXL, CBFA2T3, RAB32, LYST, STX7, IFI16, TSPAN33, TAOK3, TBC1D14, FABP5, DUSP2, SERP1, LGMN, PCBP1, FLT3, JUND, ABI3, RPL37A, CCT7, TYMP, VAMP8, CIITA, ATP1B3, ATP5MC2, GPN3, SUMO2, RPL22, H3-3A, PLA2G7, DOCK2, TPM3, RPL9, COX7A2, PSMB9, NUCKS1, UNC93B1, PARVG, SNRPG, CYBB, SMC1A, ADAM28, LY86, VOPP1, BAZ1A, RBPJ, CCT4, ZYX, ATP10A, ITGA4, BLVRB, MARCHF1, PPP1CA, HNRNPDL, CCT6A, HLA-DMA, EGR3, IER5, RPL6, NOP56, RPL17, MS4A6A, ADISSP, LYN, MRPL4, CFP, ABRACL, RNF13, EIF3K, CLCN5, PPM1K, S100B, SLC43A2, PARL, NCOA3, PARVB, CLDND1, TPT1, ARRB2, REL, RPS6KA4, HNRNPAB, ACY3, GPSM3, CDC123, GRK3, BRK1, USP36, NDUFS7, COX4I1, MALT1, C1QC, IER2, PTEN, HLA-DPB1, IL6R, EFHD2, NR4A1, CSF2RA, GTF3A, RPS24, H1-2, RNASET2, DHTKD1, LIMD1, RBX1, SCIMP, ABHD12, CASP1, RPS20, TTC39C, GAB3, RASGEF1B, CDC42SE2, KLF6, RCBTB2, PSMA7, NCF2, CSK, TLR10, HLA-DRB5, HLA-DQB1, FMNL1, NLRP1, GAS7, FOXN3, CD68, SLC25A3, TAF10, SCNM1, NCKAP1L, RPL26, FOSB, MIF, RPL7A, LPXN, TNF, AIF1, FBL, RAB31, MCUB, HNRNPD, NDUFA2, PFKP, RPS2, EIF3F, BAX, RPS6KA3, CLEC4A, PRPF40A, SSR3, LACTB, DENND4A, SFT2D2, FES, TESC, WDFY2, BLOC1S6, COX8A, MACROH2A1, CD83, HDAC9, COX6C, CHCHD10, LDHB, MS4A7, B3GNT5, LSM4, MRPL21, DOCK10, SLC25A19, PSMB1, CD74, RPL36, MRC1, TIFAB, GMFG, SUB1, PHACTR1, RAN, FAM162A, DNAJC8, ARL6IP5, RILPL2, ST8SIA6, CYSLTR1, S100Z, ADGRE5, PPA1, SPECC1, PRKCA, PPARD, AOAH, PHB2, WASF2, HNRNPF, TAGLN2, CCR6, RAD23A, RPS13, UCP2, MTCH2, FTH1, GNAI2, NDUFB1, CCDC50, HOMER1, RNF19B, EIF3E, SPI1, SRGAP2, GSTP1, OSBPL8, CSTB, SNRPA, PDGFB, CCL3, EIF2AK4, ATP5PF, HBEGF, CACYBP, CCR1, PLA2G4A, MAP3K5, HIVEP1, AP2S1, ELMO1, RNASEH2B, OPRM1, STK17B, YWHAB, MAP3K8, KDM7A, RAP2A, LAMTOR2, NR4A3, TMEM14C, DUSP23, COXFA4, ABR, TALDO1, CEBPD, FDFT1, FKBP3, SYAP1, CCDC107, NRDC, RPS8, NACA, H1-3, P2RY14, ARHGAP25, TPP1, PKIB, TMEM97, RAB11FIP1, FGL1, TUFM, EIF3A, MPEG1, MRPL41, MATK, MCUR1, RPL31, GAPDH, M6PR, SFMBT2, GLUD1, CD4, CACNB4, CTSZ, ARL6IP4, EIF3L, ERCC1, TWF2, IRF4, EMILIN2, PIM3, ATP5ME, LSM7, USP32, RGS19, NPM1, RPL36AL, UQCRB, AFF3, NUCLEOLIN, TMEM71, EVI2A, NCOR2, MTMR14, HEXB, TPI1, OFD1, CD300A, NASP, ATP8B4, APEX1, MEF2D, VAV1, ASGR2, HMGN1, PTPRE, CDV3, COX5A, RASSF4, B4GALT1, HLA-DMB, UQCRFS1, PSMA1, EEPD1, HLA-DRA, NDUFC1, PFN1, USP4, NAAA, ENY2, GDI2, CD48, SNRPD2, C9orf72, LSM5, XRN2, FYB1, INHBA, DMXL2, SNX8, EEF1B2, SH3BGRL, VPS29, H3-3B, ATP5MC1, RPS4Y1, UBL5, RPL23, RYR1, ENTPD1, CPPED1, UTP6, ADCY7, NUDT5, OTULINL, UST, RPL27, N4BP2L1, DBNL, GHITM, RPL35A, ATP5IF1, INSIG1, SLC15A3, PRR13, NDUFA12, SNRPD1, LSP1, STIM2, CMTM6, TRIM22, HACD1, LMNA, COX7B, TXNL4A, SNX10, CYC1, IL4I1, UQCR10, H2AC20, RTN1, METRNL, CIMAP1B, PPP1R14A, IDH2, PIK3CD, HLA-DQA2, LGALS1, CHCHD7, HLA-DQA1, DUSP22, PGK1, BTF3, NDUFV3, ARL4C, PRELID1, MED29, ZFP36L1, RPS5, SLC39A10, ATP5F1A, ENSA, CD33, PAK1, GGTA1, RPS7, ACTB, TBXAS1, PRDM1, PSMB6, ANKRD44, RPL10, TCTN3, CCDC200, PIK3AP1, RPS18, TOMM7, WDFY4, PTMA, CLEC7A, MRPL57, RPS16, MICAL1, SYNGR2, CSF1R, CORO1B, SNX2, RAP1A, SLC37A2, ITGB2, PA2G4, RNF168, BCL6, RPL41, TASL, SAMHD1, SRGN, UBA52, IRAG2, GPR65, DNPH1, ARHGDIB, STK38L, GSN, MAPKAPK3, AKNA, EEF1A1, RPL10A, RACK1, SP100, BHLHE40, NDUFS2, ACAA1, IQGAP1, CYCS, EVI2B, AKIRIN1, TUBA1B, IL27RA, N4BP2, PHLPP1, PTGS2, RPS6, COMMD6, TMA7, SLC38A1, EIF3D, RNH1, SLC25A33, KIAA0930, B2M, SLC25A5, NUDT1, ATP5MF, MAP3K14, RPS14, GLRX, LDHA, PREX1, SP110, PRMT9, MRPL11, POU2F2, PGP, CD52, ARPC3, PTPN2, PKM, RCC1, ATP6V1B2, ATP5F1B, MYO1E, NFKBID, PPM1G, SLC8A1, MYL12A, LIMD2, NUBP1, KDM2B, ARPC1B, RIN3, THOC7, SLC41A2, SULF2, IQGAP2, CD1C, HCST, FCER1G, SRSF5, TFAM, RPL37, PYM1, NOPCHAP1, MCF2L2, GTF2B, PFDN5, CLEC10A, HCLS1, COX14, XRCC6, LYZ, CST3, SLC20A1, FOS, SLFN12L, IRF8, RPL19, PLEK, TOX, NDUFB3, CTSS, TNFSF9, RNF149, IMPA2, GPRIN3, CCT3, LRRFIP1, HLA-B, CEBPA, NDUFA1, EIF4B, ADK, ADA2, EEF2, RPS21, PMAIP1, ZNF652, TMEM144, RPS27A, RPS9, RPL11, PLCB2, EGR2, PABPC1, IFNGR1, PSMA3, RPS4X, MOB1A, HMGN3, TFEC, SERF2, PARK7, ETS2, HSP90AB1, SNRPF, CYTIP, SRRM1, LCP1, BRI3BP, ZFP36, PPT1, HHEX, HSPA8, ZC3HAV1, RPS19, ATP5MG, ZNF331, RPS29, HSPD1, HNRNPC, ETFB, MT-ND3, H4C3
Column: 41592_2024_2172_MOESM3_ESM.xlsx-ELP-genes

Paper: PMC11093744 (part 1 of 7)
